Gene lists read by software from the paper's tables and supplementary files (Rummagene). Names were converted to human gene symbols, whatever the organism studied; row order is not kept.

Genes (20): CHUK, CRTAC1, EPHA7, FBXW4, FUT9, HABP2, HTR7, KAZALD1, LBX1, LOXL4, MANEA, MYOF, NFKB2, NRAP, PLCE1, SEMA4G, SFRP5, SMC3, SUFU, TLL2
Column: v1.xml-TABLE_VI-Candidate_gene

Paper: PMC3392017
